Paper: PMC8285225
Source: Rummagene, which extracts columns of genes from supplementary tables. Genes are given as human symbols even where the study used another organism, and not in the table's order.

Column: cmar-13-5613.nxml--Unnamed_0
Caption: gene is RAS gene, and the most controversial genes are FLT3-ITD and TP53 mutations (**Table 3**)  Predictive Gene Mutation in the LiteraturesRUNX1IDH1/2.FLT3-ITDTP53NPM1RASASXL1TET2U2AF1SRSF2SETBP1DNMT3AJAK2BCOR
Genes (11): DNMT3A, NPM1, SRSF2, RUNX1, U2AF1, SETBP1, TP53, BCOR, JAK2, TET2, ASXL1
